Paper: PMC8023120
Source: Rummagene, which extracts columns of genes from supplementary tables. Genes are given as human symbols even where the study used another organism, and not in the table's order.

Column: ACTA-91-11.nxml--Gene_OMIM_ID
Caption: Genes with their SNPs that influence metabolism of specific nutrients with minor effects on health statusBCO1GCrs4588 G>T (T)rs842999 C>G (C)SLC23A1SLC30A8SLC5A6TCN2TTPArs4587328 T>C (C)rs4606052 C>T (T)VDRCYP2R1rs10766197 A>G (A)LPACardiovascular events riskCDKN2B-AS1IntergenicMC4RAPOA2PCSK1APOA5SH2B1SLC2A2F2F5FUT2ALPLMTHFR (*607093)CBS (*613381)FOXO3rs2802288 A>G (A)rs2802292 T>G (G)SIRT1rs2236319rs2272773PEMTCHDH
Genes (26): VDR FUT2 MC4R CYP2R1 FOXO3 SLC23A1 PEMT TTPA ALPL APOA2 GC SLC2A2 APOA5 SLC5A6 SH2B1 CBS SLC30A8 F5 MTHFR CHDH SIRT1 F2 LPA PCSK1 TCN2 BCO1
